Source: Rummagene, which extracts columns of genes from supplementary tables. Genes are given as human symbols even where the study used another organism, and not in the table's order.

Genes (528): AAAS AACS AARS1 ABCE1 ABHD2 ACLY ACSL3 ACTA2 ACTL6A ACTR2 ACTR3 ADRM1 ADSS2 AFG2B AHCTF1 AHCY AHNAK AHR AIMP1 AKR1B1 ALDH1A3 ALDOA ANAPC5 ANKRD27 ANXA2 AP1G2 AP3B1 AP3S2 AP5B1 APPL1 ARAP3 ARHGEF28 ARMC9 ARPC1B ASCC3 ASL ASNS ATAD1 ATAD2 ATG101 ATIC ATM ATP1B3 ATP5F1B ATP5PB AUP1 AXL AZIN1 BBS7 BCAP31 BCAT1 BIRC2 BIRC6 BNC1 BNIP3 BUB1B CAD CALR CAPN1 CAPZB CCDC14 CCNB2 CCND1 CCT2 CCT3 CCT4 CCT5 CCT6A CCT7 CCZ1B CD44 CDC20 CDC23 CDK1 CDK6 CDK9 CFL1 CGAS CKLF CLIC4 CLINT1 CNOT2 COL5A1 COL6A1 COL6A2 COPA COPB1 COPE COPG1 COPS7A CPNE1 CPSF1 CPSF3 CRIM1 CSNK1A1 CTPS1 CUL4A CYFIP1 CYP51A1 DCAF13 DCTN4 DDIT4 DDX18 DDX3X DDX5 DHCR7 DHFR DHX15 DHX36 DNAAF5 DNAJB6 DNMBP DOCK2 DRG1 DRG2 DSTN DUSP1 ECHDC1 ECPAS ECT2 EEF1G EEF2 EHD1 EIF2AK1 EIF2S1 EIF2S3 EIF3E EIF3H EIF3I EIF3M EIF4A1 EIF4A3 EIF5A EIF5A2 ENC1 ENO1 EPHA2 ERCC1 ERCC2 ERLIN1 ETFA FADS2 FADS3 FAF2 FAM91A1 FANCA FANCG FASN FBXL6 FDFT1 FDPS FER FIBP FLII FLOT1 FNDC3B FNTA FRMD6 FSCN1 G0S2 GAPDH GART GBE1 GDI2 GEMIN5 GEN1 GFM2 GFPT2 GGCX GLE1 GMPS GNAS GNPDA1 GOT1 GOT2 GPN1 GPS1 GSS H2AX H2BC1 H4C1 HAUS7 HEATR1 HECTD3 HEXB HGS HJURP HK1 HMGCR HMGCS1 HNRNPA1L2 HPS3 HPS6 HSD17B7 HSPA2 HSPA4 HSPA4L HSPA6 HSPA8 HSPB1 HSPD1 HSPH1 HUWE1 HYLS1 HYOU1 IARS1 IDH3A IDH3B IGFBP7 ILF2 ILK IMPDH2 IPO4 IPO8 IPO9 IQGAP3 ITGA3 ITGB1 ITM2B ITM2C JAK1 KDM1A KDM5A KLHL1 KNTC1 KPNA2 KPNA6 KPNB1 KRT2 KRT7 KRT72 KRT8 KRT85 LAMB3 LAMTOR1 LARP4 LARS1 LAS1L LDHA LDHB LPCAT2 MACROH2A1 MAP1S MAP2K1 MARF1 MCCC2 MCM7 MCM8 ME1 MED12 MED21 MELK MERTK MFN1 MFN2 MLKL MLX MMP14 MORC4 MOV10 MRPL28 MRPS7 MSH6 MTHFD1 MTMR2 MTMR6 MTX1 MVP MYL6B MYOF NBAS NBR1 NCAPD2 NCAPG2 NDFIP2 NDUFA10 NDUFA11 NDUFA9 NDUFS2 NEDD8 NIPSNAP1 NOC2L NOMO1 NONO NOP56 NPEPPS NPLOC4 NQO1 NSUN2 NT5C2 NUDT21 NUF2 NUP155 NUP188 NUP205 NUP88 NUP93 NUTF2 OGDH OSGEP OSMR P4HA1 P4HA2 PAICS PAPOLA PARVA PCNA PDCD2L PEA15 PFKL PFKP PFN1 PFN2 PGD PGM3 PHGDH PI4K2B PI4KA PID1 PIK3C2A PIM3 PKM PLEC PLEK2 PLEKHH3 PLK2 PNPLA2 POLD1 POLR2A POLR2B POLR2E POLR2G POLR2L POLR3B PPAT PPP2CA PPP2R1A PRDX6 PRIM2 PRKDC PRMT1 PRMT5 PRPSAP1 PSAT1 PSMA1 PSMA2 PSMA4 PSMA6 PSMA7 PSMB1 PSMB3 PSMB5 PSMB7 PSMC1 PSMC2 PSMC3 PSMC5 PSMD1 PSMD11 PSMD12 PSMD14 PSMD2 PSMD3 PSMD4 PSMD6 PTBP1 PTGR1 PYGL QRICH1 RAB14 RAB1A RABGEF1 RAD23B RAN RANBP2 RASA3 RBM39 RDH11 RECQL REXO2 RHEB RHOBTB3 RHOT2 RIN1 RIOK3 RNASEH2A RNF168 RNF216 RNF24 RNF5 RNH1 RNPEP RO60 RPL11 RPL23 RPL38 RPL7 RPL7A RPN1 RPP30 RPS11 RPS18 RPS21 RPS3 RPSA S100A6 SAC3D1 SAP18 SARAF SC5D SCAF11 SCCPDH SCFD1 SEC23A SEC23B SEC24A SEC61A1 SERPINE1 SERPINH1 SGPL1 SGSM3 SH3BP4 SHCBP1 SHMT2 SKIL SLC23A2 SLC25A3 SLC25A4 SLC25A5 SLC35B2 SLC3A2 SLC43A3 SLC5A3 SLC6A6 SLC7A1 SLFN11 SLFN5 SMC1A SMC2 SMC4 SMCHD1 SMOX SNF8 SNRPB2 SNRPD2 SNX3 SNX6 SNX9 SPCS3 SPG11 SQLE SQSTM1 SREBF2 SRGAP2B SRGAP2C SRM ST13 STAM STAMBP STAT1 STAU2 STC2 STRIP1 STT3A STXBP2 SUMO2 SYMPK SYNJ2 TARS1 TATDN1 TBP TCAF1 TDP2 TFB2M TK1 TKT TMBIM6 TMEM39A TMEM59 TNFRSF1A TOM1L2 TOMM40 TOP2A TRIM4 TRIM47 TRIM6 TRIP13 TRNAU1AP TUBA1A TXNDC17 TXNDC9 TXNL1 TXNL4B TXNRD1 TYMS UBA1 UBA52 UBE2G2 UBE3C UCHL1 UCK2 UMPS UNC13D URB1 USP14 USP22 UTP6 VARS1 VCP VDAC1 VDAC2 VDAC3 VIM VPS16 WDR1 WRNIP1 XAGE1A XRCC5 XRCC6 YES1 YIPF1 YWHAZ ZFAND2A ZMPSTE24 ZMYM2 ZMYM3 ZNF451 ZWINT
Column: 41586_2026_10368_MOESM5_ESM.xlsx-Supplementary_Table_3-_KGG-MS_A-protmeta_gene_name

Paper: PMC13233325
